Paper: PMC11814292
Gene lists read by software from the paper's tables and supplementary files (Rummagene). Names were converted to human gene symbols, whatever the organism studied; row order is not kept.

Column: 41598_2025_88654_MOESM1_ESM.pdf-0-Analyte; 41598_2025_88654_MOESM1_ESM.pdf-1-ANOVA
Genes (15): CCL3, IL1RN, C3, IL9, C2, CCL5, C5, IL7, C4A, IL17A, CXCL10, IL4, MBL2, CCL2, CCL4
